Paper: PMC13589151
Source: Rummagene, which extracts columns of genes from supplementary tables. Genes are given as human symbols even where the study used another organism, and not in the table's order.

Column: v1.xml-Table_1-Genes
Genes (6): CLDN1 CLDN3 CLDN5 F11R OCLN TJP1
